Paper: PMC12789032
Source: Rummagene, which extracts columns of genes from supplementary tables. Genes are given as human symbols even where the study used another organism, and not in the table's order.

Column: 41375_2025_2777_MOESM1_ESM.pdf-6-H3-3B
Genes (8): ARID1A CREBBP EP300 H3-3A KMT2D SETD2 SMCHD1 TET2

Column: 41375_2025_2777_MOESM1_ESM.pdf-6-SOCS1
Genes (8): JAK1 PTPN11 PTPRC PTPRD SH2B3 STAT3 STAT5A STAT5B

Column: 41375_2025_2777_MOESM1_ESM.pdf-6-INSR
Genes (8): BRAF C5AR1 CNR1 GNAI2 IRS2 KRAS NRAS RASA2

Column: 41375_2025_2777_MOESM1_ESM.pdf-8-Unnamed_0
Genes (9): ARID1A CREBBP EP300 H3-3A H3-3B KMT2D SETD2 SMCHD1 TET2

Column: 41375_2025_2777_MOESM2_ESM.xlsx-S2-MutSig2CV_analysis_results-Supplemental_Table_S2_MutSig2CV_results_from_the_analyses_of_the_whole_cohort_n_63_MEITL_only_n_37_and_EATL_only_n_26
Genes (14): ARID1A CD53 CREBBP H3-3A HLA-A JAK1 JAK3 KRAS NRAS SETD2 STAT3 STAT5B TET2 TP53
